Paper: PMC11079528
Gene lists read by software from the paper's tables and supplementary files (Rummagene). Names were converted to human gene symbols, whatever the organism studied; row order is not kept.

Column: mmc1.docx-0-Gene_symbols
Genes (18): NRF1 CYCS FABP4 MT-ATP6 GLB1 TGFB2 VEGFA IGFBP5 TFAM MT-CO3 COX5B TGFB1 ARG1 PPARG CEBPA TGFBR1 ACTA2 TGFBR2
